Paper: PMC8553768
Gene lists read by software from the paper's tables and supplementary files (Rummagene). Names were converted to human gene symbols, whatever the organism studied; row order is not kept.

Column: 41598_2021_Article_650.nxml--Genes
Caption: FXN and MYC, are also associated with ferritin in contributing pancreatic cancer progression (Table **2**)  Analysis of correlations of iron metabolism and ferroptosis genes with ferritin subunits, FTH1 and FTLControlrFXNMYCALOX15CBSFDFT1LPCAT3RPL8TP53TTC35
Genes (9): ALOX15 CBS EMC2 FDFT1 FXN LPCAT3 MYC RPL8 TP53
